Paper: PMC6822285
Source: Rummagene, which extracts columns of genes from supplementary tables. Genes are given as human symbols even where the study used another organism, and not in the table's order.

Column: MOL2-13-2460-s005.docx-1-Gene_Symbol
Caption: expression levels of a series of SASP‐associated genes previously reported (Coppé et al., 2010, **Table S2**)  Table S1. The association of Klotho expression with clinicopathological features inpatients with CRC. Table S2. The senescence‐associated secretory phenotype (SASP) associated genes  Click here for additional data file
Genes (47): ANG, TNFRSF10C, B2M, IL15, ICAM1, EREG, HRG, CCL8, SERPINB2, EGFR, TIMP2, CXCL5, MMP12, MMP3, MMP8, HGF, ICAM3, KITLG, CXCL14, AREG, IL7, SERPINE1, VEGFA, CXCL13, PIGF, IL13, CCL20, TNFRSF11B, COL1A1, MIF, CXCL12, CXCL11, CCL2, CTSB, CXCL1, CCL25, MMP10, FN1, STAT3, MMP1, FGF7, MMP14, RPS13, IL6, IL10, CCL13, MMP13

Column: MOL2-13-2460.nxml--WI_38
Caption: a panel of genes previously reported to be associated with SASP (Coppé et al., 20**1**)  The top 10 significantly changed SASP molecules in different cells. D‐sen/wild: The fold change of DOX‐induced senescent cell versus wild cell; KL pre+D/D‐sen: The fold change of Klotho‐pretreated cell versus DOX‐induced senescent cellSASPCXCL12CXCL5CXCL14FNIL‐1αIL‐8CCL2COL1A1IGF‐BP3HCC‐4
Genes (7): B2M, CXCL1, CCL2, CXCL12, CXCL5, CXCL14, STAT3

Column: MOL2-13-2460.nxml--Unnamed_2
Genes (6): CCL2, CCL7, CXCL5, CXCL14, CXCL12, FGF7

Column: MOL2-13-2460.nxml--Unnamed_4
Genes (6): CXCL14, CXCL12, FN1, COL1A1, CXCL5, CCL2
